Paper: PMC6882799
Source: Rummagene, which extracts columns of genes from supplementary tables. Genes are given as human symbols even where the study used another organism, and not in the table's order.

Column: 41598_2019_54435_MOESM1_ESM.docx-0-Unnamed_0
Caption: diagnosis. Lesion thickness and immune cell infiltrate scores were determined as outlined in Fig. **1**  Supplementary File
Genes (16): CCL5, CCL2, IL17A, CCL4, CXCL11, CXCL10, CCL11, CXCL5, CCL3, CXCL9, CCL17, CXCL1, IL10, IL6, IL18, CCL20
